Paper: PMC10357004
Gene lists read by software from the paper's tables and supplementary files (Rummagene). Names were converted to human gene symbols, whatever the organism studied; row order is not kept.

Column: v1.xml-Table_2-Gene
Genes (11): ADNP, ANK2, ARID1B, DSCAM, KATNAL2, KDM5B, MEF2C, NLGN4X, NRXN2, SYN1, VPS13B
